Gene lists read by software from the paper's tables and supplementary files (Rummagene). Names were converted to human gene symbols, whatever the organism studied; row order is not kept.

Genes (5): F7, F2, F3, F5, ATP5PF
Column: NarraJ-4-e1106.nxml-Table_2-Subscales

Paper: PMC11733983
